Source: Rummagene, which extracts columns of genes from supplementary tables. Genes are given as human symbols even where the study used another organism, and not in the table's order.

Genes (8): CDC73 RGS1 RGS13 RGS18 RGS2 RGS21 RO60 UCHL5
Column: v1.xml-Table_1-Unnamed_2

Paper: PMC3606916
